Gene lists read by software from the paper's tables and supplementary files (Rummagene). Names were converted to human gene symbols, whatever the organism studied; row order is not kept.

Genes (20): BRCA1, PKD1, RYR2, ARID1A, FASN, TP53, PIK3CA, BRCA2, PTPRD, GATA3, ERBB2, USP9X, USH2A, ATM, GRB7, NF1, TOP2B, ARID1B, KMT2D, KMT2C
Column: CAM4-13-e6955-s008.docx-0-Gene; CAM4-13-e6955-s009.docx-0-Mutation_genes; CAM4-13-e6955-s007.docx-0-Mutation_genes; CAM4-13-e6955-s006.docx-0-Mutation_genes; CAM4-13-e6955-s001.docx-0-Gene

Paper: PMC10832311
